Paper: PMC4986946
Gene lists read by software from the paper's tables and supplementary files (Rummagene). Names were converted to human gene symbols, whatever the organism studied; row order is not kept.

Column: pone.0160823.s004.xlsx-TableS1-Unnamed_9
Caption: found at two SNPs (rs16973084 and rs1514316) on 15q (p = 7.88 × 10−6; **S1 Table**)  Top findings from genome-wide association study (P < 1.00 × 10−4).(XLSX)  Click here for additional data file
Genes (23): PLCB4, CRYBA4, DENND3, ITGB5, CSNK2A1, SNTN, SMIM19, GABRG3, SLIT2, ANKS1B, ERICH6, TET1, PHF19, HMGB1, HAO1, EXOC4, RTL6, GABRA5, NTPCR, GPR137B, MYO7A, MAPK1IP1L, CTNNA3

Column: pone.0160823.s005.xlsx-TableS2-Unnamed_9
Caption: summarized in Table 1 (SNPs with p < 1.0 × 10−4 were shown in **S2 Table**)  Top findings from genome-wide gene environment interaction analysis (P < 1.00 × 10−4).(XLSX)  Click here for additional data file
Genes (16): IL1RAP, LAMB1, LUZP2, NR3C1, TIAL1, WDR59, CNTN6, ABCB5, TAAR8, RGS10, PEBP4, LNX1, KLHL3, CNTN5, BAG3, PRKRIP1
